Paper: PMC3546466
Gene lists read by software from the paper's tables and supplementary files (Rummagene). Names were converted to human gene symbols, whatever the organism studied; row order is not kept.

Column: ECAM2012-734987.nxml--Protein_name
Caption: characterized. The comprehensive results of the spectrometric analyses and protein functions were summarized in **Table 1**  Differentially expressed proteins of hepatic stellate cells follow tanshinone IIA treatedTCTPPSA514-3-3EPRDX2PEBP1PHBHSPB1PRDX6PRDX3GDIR1ATP5HALDH2HYOU1
Genes (10): ALDH2, ATP5PD, HSPB1, HYOU1, PEBP1, PHB1, PRDX2, PRDX3, PRDX6, TPT1
